Paper: PMC12156253
Source: Rummagene, which extracts columns of genes from supplementary tables. Genes are given as human symbols even where the study used another organism, and not in the table's order.

Column: molecules-30-02318.nxml-Table_1-Entry
Genes (13): BBS9, C12orf57, C2, C3, C4A, C5, C6, C7, C9, NUCLEOLIN, PLAC8, SUPT20H, TBL1XR1
